Paper: PMC5645864
Gene lists read by software from the paper's tables and supplementary files (Rummagene). Names were converted to human gene symbols, whatever the organism studied; row order is not kept.

Column: 12964_2017_199_MOESM1_ESM.docx-0-Oligo_name
Caption: Kit, Takara Bio. Inc. The complete list of primers is listed in Additional file **1**  List of primers. Legend: a National Center for Biotechnology Information (www.ncbi.nlm.nih.gov/) accession numbers. (DOCX 17 kb)
Genes (14): PDX1, NEUROD1, SOX17, HLA-DRA, FOXA2, ACTB, VEGFA, NEUROG3, HES1, NKX6-1, MAFA, ONECUT1, GCG, PAX6
